Gene lists read by software from the paper's tables and supplementary files (Rummagene). Names were converted to human gene symbols, whatever the organism studied; row order is not kept.

Genes (659): ABHD15 ABHD17C ACAP2 ACAT1 ACBD4 ACTN4 ACTR1B ADAM9 ADO ADSS2 AIMP2 AIRIM AKAP10 ANKHD1-EIF4EBP3 ANKRD28 ANKRD37 ANKRD46 AP1G1 AP3M2 APAF1 APBB1 APEX2 API5 ARFGAP3 ARHGAP17 ARHGAP21 ARID1B ARID5B ARRDC2 ASB7 ASF1B ASTE1 ATAD2 ATAD3B ATG16L1 ATG4D ATP2A2 ATP6V0A2 ATP6V0D1 ATP6V1C1 ATP8B3 B3GALNT1 B3GNT2 B4GALT7 BBIP1 BCAP29 BCAS4 BCAT2 BCL9L BDKRB2 BEX2 BIVM BKGD BLM BRAP BUB1B C11orf96 C2orf42 C7orf25 C9orf50 CACFD1 CADM3 CALU CAMSAP2 CAPRIN2 CARD9 CARS2 CASP8AP2 CAT CBS CCDC14 CCDC51 CD276 CDC37L1 CDC42EP1 CDCA7 CDH22 CDK8 CDKAL1 CDKN3 CDR2 CEBPE CELF1 CENPO CEP89 CFL1 CHAF1A CHAMP1 CHD7 CHD8 CHFR CHMP4B CHMP7 CHST2 CIC CLOCK CLPTM1 CNN2 CNOT1 CORO7 CPLANE1 CPOX CRYGS CSK CSNK1D CSRNP2 CTPS1 CWF19L2 CXCR3 CXorf38 CYP11A1 CYP27B1 DAZAP1 DBF4 DCAF1 DCP1B DCTN5 DCUN1D4 DDIT4 DECR1 DEDD DEPP1 DHH DIABLO DICER1 DIDO1 DIPK2A DLG4 DMTF1 DNAJC13 DRICH1 DYNC1LI2 E2F7 EARS2 EBI3 ECHDC1 EFNA4 EFNB1 EHMT1 ELAPOR1 ELF2 ELFN1 ELK4 ELOVL1 EOMES ERCC2 ERCC6L ERI3 ETAA1 ETS1 EXO1 EXO5 FAH FAM111A FAM114A1 FAM114A2 FAM50B FANCB FBRSL1 FBXL12 FBXW4 FGF3 FIGNL1 FIRRM FMNL2 FOXF2 FOXN3 FRAT2 FSCN1 FST FYRD1 FZD5 G6PC3 GABRD GAS1 GATM GCC1 GCK GFPT1 GGTLC2 GIT2 GLB1 GNB3 GNG11 GNG4 GPATCH8 GPHRB GPR137C GPR180 GPRIN1 GPSM2 GRK6 GRPEL2 GTF2IRD1 GTF2IRD2B GTF3C2 GTPBP6 GZF1 H3C10 H4C11 HAS3 HAUS3 HDAC5 HECTD3 HEG1 HES1 HEXIM1 HGH1 HIGD1A HK2 HLTF HMGB2 HMGN3 HNRNPUL1 ID1 IDH2 IL17RC IMMP2L INKA1 INKA2 INPP5A INTS6L INTS8 IP6K1 IRF2BP1 IRF5 IRF9 IRS2 IRX4 ITPRID2 JAK2 JRKL JUP KANSL2 KATNB1 KBTBD2 KCNK7 KCTD14 KCTD6 KDM3A KIAA0232 KIAA0753 KICS2 KIRREL2 KLF11 KLHDC4 KLHL2 KNOP1 KRI1 KRT7 LAMTOR1 LARP4B LBX2 LCE2A LIN7C LINS1 LIPT1 LMNB1 LNX2 LRP6 LRRC14 LRRC8C LSM11 LTB4R MACIR MAGT1 MAP2K2 MAP4K2 MAP6D1 MAPK7 MAPK9 MARS2 MBD6 MC1R MCUR1 MED9 MELK MFNG MGAT4B MIEF1 MLEC MLH3 MLKL MOB3A MORC3 MORF4L2 MPC1 MPDU1 MRFAP1 MRGPRF MRPL10 MRPS26 MSANTD2 MSANTD4 MSL1 MST1R MTA1 MTA2 MTERF2 MYCBP2 MYH14 MYO18A NABP1 NAGS NANOS1 NAPA NAPEPLD NARS1 NAXD NBPF3 NCK1 NCOA1 NEURL1B NFATC1 NFXL1 NFYA NOCT NOM1 NPRL2 NPTX1 NQO2 NR2C2AP NSD2 NSF NSMCE1 NUDT22 NUFIP2 OGFOD1 ORAI2 OSBP OSBPL6 OSGIN1 OTULIN P4HTM PACS1 PACSIN3 PAM16 PARG PARP2 PARP6 PARS2 PASK PCDHA5 PCGF1 PCGF3 PCMT1 PCMTD2 PDCD11 PDCD7 PDE8A PDLIM5 PDLIM7 PDPK1 PEX10 PFN2 PGAP6 PHLDA3 PHRF1 PIGU PIGY PIK3C2B PINX1 PITX1 PKN1 PLEKHM2 PMM1 POFUT4 POGK POLG POLM POTEF PPAT PPP1CA PPP1R15A PPP1R18 PPP4R3B PRDM2 PRDM4 PRMT9 PRR5 PSMA4 PSMD3 PSPH PTGES2 PTPN12 PTPN2 PTPN23 PUM3 PUS1 QSER1 QTGAL R3HCC1L RAB23 RAB3IL1 RAB5B RAC1 RAD52 RAD54L RAP1A RBPMS2 RBSN RCOR3 REV1 RFC5 RGPD2 RHEBL1 RHOBTB2 RHOU RIMKLA RIOX1 RIT1 RNASEL RNF103 RNF121 RNF19B RNF24 RNF41 RNPEPL1 RPGRIP1L RPP38 RPRD1B RPUSD2 RPUSD4 RRM2 RTN4R RUVBL1 RUVBL2 SCAF8 SCO1 SCYL3 SDHAF1 SDHC SDS SEC24B SEC24C SEC31A SERPINE1 SETD4 SF1 SF3A2 SF3B4 SGO2 SH2B3 SH2D3A SH3GL1 SH3RF1 SHOC2 SHPK SIAH1 SIPA1L2 SIRT1 SLC25A37 SLC27A1 SLC30A1 SLC30A3 SLC35C1 SLC35D1 SLC43A3 SLC4A7 SLK SLX4 SMAD2 SMAD4 SMC2 SMG1 SMPD2 SMURF1 SON SORT1 SOS2 SOX13 SP1 SPAG7 SPECC1L SPICE1 SPIN4 SRC SRGAP2 SRGAP2C SRPK1 SRRM2 SRSF7 ST3GAL4 STK32C STOX1 STRADA SUN2 SUPT20H SYNM TAF15 TAF1C TAF4 TBP TBXA2R TEDC2 TENT4A TESC TFEB TGFBR3 TGIF1 TGM1 THADA THOC1 THOP1 THUMPD1 TIAL1 TIAM2 TICRR TIGAR TIMM10B TLNRD1 TM2D1 TMBIM1 TMEM121 TMEM126B TMEM168 TMEM185B TMEM198 TMEM41A TMEM70 TNFRSF25 TNIP2 TP53INP2 TPMT TPP1 TRAF5 TRAF6 TRAK2 TRAPPC8 TRIM11 TRIM13 TRIM32 TRIM45 TRIML2 TRMT1L TRPM7 TSEN54 TSR2 TTC13 TTC21B TTLL12 TTLL5 TUBG2 TYW2 UBAP1 UBE2B UBL7 UBTF UHRF2 UNC119B UPF2 UQCRC2 URB2 USO1 USP12 USP19 USP21 USP24 USP35 UTP11 VIPAS39 VPS37B VSIG10L VWCE WBP11 WDCP WDFY1 WDR11 WDR20 WDR3 WDR33 WDR5B WDR89 WIPF2 WNT10A WNT5A WRNIP1 XCR1 XPO1 XPO5 XPR1 XTBD1 YBEY YIPF3 YWHAE ZBED8 ZBP1 ZBTB25 ZBTB35 ZBTB44 ZBTB5 ZFP1 ZFP62 ZKSCAN5 ZMYM2 ZNF107 ZNF117 ZNF136 ZNF138 ZNF141 ZNF142 ZNF18 ZNF180 ZNF195 ZNF202 ZNF207 ZNF23 ZNF232 ZNF250 ZNF254 ZNF280C ZNF283 ZNF3 ZNF30 ZNF329 ZNF334 ZNF347 ZNF354A ZNF419 ZNF426 ZNF429 ZNF462 ZNF485 ZNF492 ZNF526 ZNF529 ZNF558 ZNF559 ZNF571 ZNF578 ZNF583 ZNF595 ZNF596 ZNF600 ZNF623 ZNF625 ZNF627 ZNF670 ZNF675 ZNF681 ZNF691 ZNF7 ZNF700 ZNF709 ZNF714 ZNF716 ZNF727 ZNF732 ZNF761 ZNF778 ZNF786 ZNF79 ZNF85 ZNF91 ZSCAN25 ZSCAN32 ZSWIM3 ZUP1 ZZZ3
Column: Data_Sheet_1.CSV--gene; Data_Sheet_1.CSV--GeneSymbol; Data_Sheet_1.CSV--Complete
Caption: expressed post-infection in the human and the A. fumigatus datasets, respectively (FDR < 0.15) (**Supplementary Tables 1**)  Human genes differentially expressed in AECs after A. fumigatus exposure. Microarray data were accessed from the gene expression omnibus and analyzed for differential expression (FDR < 0.15)  Click here for additional data file

Genes (587): AAK1 ABHD18 ABT1 ABTB2 ACBD5 ACTB ACTG1 ADAMTS15 ADAR ADH1C ADSL AHI1 AKAP19 AKAP8 ALDH18A1 ALK ALPL ANAPC4 ANAPC5 ANGEL2 ANKFY1 ANKIB1 APAF1 APOE APOL2 APOL6 ARGLU1 ARHGEF2 ARID4B ARID5B ARRDC3 ATG4C ATP1B1 B4GALT5 BANF1 BANP BATF2 BAZ1A BAZ2A BBC3 BBS7 BBX BCL11A BCL11B BCL3 BCL6 BCL7B BCL9L BCLAF1 BLCAP BLZF1 BMAL1 BMPR2 BNIP1 BRIX1 BRPF1 BRWD3 BUD23 BZW2 C17orf67 C18orf21 C4BPB C6orf62 CAND2 CASP10 CASZ1 CCDC12 CCDC186 CCDC59 CCDC7 CCDC9B CCN2 CD24 CD38 CDC25B CDCA7 CDKL5 CDKN1A CDKN1B CDT1 CEP104 CETN2 CFAP210 CHCHD5 CHD8 CHD9 CHTOP CIC CIMAP3 CIRBP CKMT1B CLASRP COA4 COMMD7 COPS3 CPEB3 CREB1 CREBRF CRYBG1 CSMD3 CSTB CXCL16 CYP1A1 CZIB DCAF16 DCAF4 DCAF8 DCP2 DDX60L DESI1 DISC1 DNAH5 DNAJA1 DNAJC13 DNALI1 DOP1B DPH1 DRC11 DTD1 DTL DTX3 DTX3L DUOX2 DUOXA2 DUSP23 DUSP6 E2F1 EDEM3 EFCAB13 EHBP1L1 EIF2AK2 EIF3D EIF4A2 ENY2 EYA3 FAAH FAM135A FAM174C FAM216B FANCC FBXL19 FBXO48 FBXW9 FCGBP FHL2 FLRT2 FMO2 FN3KRP FOXK1 FRMD3 FRYL FUNDC2 FUZ FYB2 GABPB1 GALNT11 GALNT3 GALNT5 GBE1 GBP4 GBP5 GDPD1 GGNBP2 GIT2 GLOD4 GLT8D1 GMNN GNL3 GPD2 GPR180 GPT2 GTF2A2 GTPBP2 GTPBP8 HAUS5 HCFC1R1 HDAC4 HDHD5 HELB HELZ2 HERC6 HIPK2 HIVEP1 HIVEP2 HK2 HMGA1 HMGB3 HMGN1 HNRNPD HNRNPDL HPS5 HYAL2 IFI16 IFI44L IFI6 IFIH1 IK IL1RN IL5RA IL7 ILKAP IMPDH2 ING2 INTS13 INTS6 INVS IRF1 IRF2 ITPR2 IVNS1ABP JADE2 JAK1 JAK2 JPT2 KAT8 KCND3 KCNJ14 KCNJ2 KCNQ1 KDM2A KDM4B KHDC4 KIAA1958 KIF16B KIF9 KIFBP KLC4 KLF2 KLHDC10 KLHDC2 KLHL28 KMT2D KRT17 KRT6A L3MBTL3 LAMP3 LANCL2 LARGE1 LGALS9 LIG4 LNPEP LRIF1 LRIG3 LRP10 LRRC8A LSM1 LTN1 LTO1 LTV1 LYRM4 LYSMD3 MAGOH MAP1A MAP2K5 MAP3K19 MAST4 MBD5 MCM7 MDM2 MED11 MED13 METAP2 METTL4 MFNG MGA MGAT4A MIDEAS MINDY1 MINDY2 MKRN2 MMS19 MORC2 MORF4L1 MOSPD2 MRPL46 MRPL57 MTMR4 MUC5AC MUTYH MX1 MX2 MXD1 MYCBP2 MYD88 N4BP1 NABP1 NANP NAT14 NCBP2AS2 NCEH1 NCOA7 NDUFA1 NEB NELFE NET1 NFKBIA NFKBIZ NGDN NHLRC2 NOA1 NOP53 NOP58 NR1D1 NR2C2AP NSD1 NSMCE1 NUDT9 NUPR1 NXT1 OPTN OSGEP OTUD4 PARL PARP14 PAX9 PCGF5 PDE4B PDHB PDZD2 PELI2 PELP1 PES1 PGLYRP3 PHACTR4 PHF10 PHLPP1 PI3 PIH1D1 PITHD1 PLEC PLEKHH1 PLEKHS1 PLXNA2 PML PNRC1 POLR1B POLR1C POLR3F POMGNT2 PPARA PPARGC1A PPCS PPDPF PPM1K PPP1R14C PPP1R3C PPRC1 PRDM10 PRICKLE1 PRKD2 PRMT2IP PROM1 PRPS1 PSMG1 PSTK PTPRG PTRH2 PURA PUS7L PXK PYGL QKI RAB23 RAB3GAP2 RABGAP1L RAD52 RAE1 RASL11A RBBP5 RBIS RBM41 RBMS2 RBX1 RC3H2 RCL1 RGCC RGS17 RIGI RIN2 RND1 RNF213 RNF43 ROCK1 RPIA RPRD1B RPS6 RPUSD4 RRBP1 RSAD2 RSL24D1 RTKN RTKN2 RUBCN SAMD9 SAMD9L SAPCD2 SCARB2 SCN4B SCYL2 SEC24A SEC24D SECTM1 SELENOI SELENOW SEMA6D SERPINB1 SERPINE3 SETD1B SETDB2 SHOC1 SIKE1 SIVA1 SLBP SLC20A1 SLC25A23 SLC25A25 SLC25A26 SLC25A33 SLC28A3 SLC2A12 SLC35H1 SLC6A14 SLC6A9 SLC8B1 SLCO5A1 SLFN5 SLMAP SLX4 SLX4IP SMARCB1 SMARCC1 SMG1 SMG6 SMYD2 SNAPC5 SORCS2 SP1 SPAG9 SPATA1 SPATS2L SPOP SPRR2A SPTLC2 SPTSSB SREBF1 SRI SRPRB SRSF5 SRSF6 SRSF7 SRSF8 ST6GALNAC2 STAT1 STK16 STK4 STRN3 STS STX17 SUMF1 SVBP SYNJ1 SZT2 TAF1D TAF5L TAOK3 TBC1D10A TBC1D22B TBCC TBCCD1 TEDC2 TET2 TFB2M THAP6 THG1L THOC6 THRAP3 THUMPD2 TICAM1 TIMM23 TIMM8B TMEM18 TMEM183A TMEM229B TMEM98 TNFAIP2 TNFAIP3 TNFSF10 TNIP1 TNRC18 TOE1 TOMM22 TPCN1 TRANK1 TRIM14 TRIM25 TRIP11 TRIP12 TRIT1 TRMO TRMT1 TRMT10C TRMT1L TSPYL4 TTBK2 TTC12 TTC23 TTC9C TTF2 TUBA1A TUBE1 TUSC1 UBAC1 UBE2G2 UBE2I UBN2 UBR2 UBXN10 UCP2 UHMK1 UHRF1 UNG UPP2 USE1 USP28 USP33 UTP14C UXT VARS2 WARS1 WARS2 WASHC4 WDR43 WDR44 WDR54 WDR6 WDR76 WDR77 WIPF2 XRN1 YEATS2 YIF1A YJU2 YRDC YTHDF2 ZBED8 ZBTB2 ZBTB21 ZBTB33 ZC3H12A ZC3H4 ZCWPW2 ZFP14 ZFYVE26 ZIK1 ZMAT2 ZMIZ1 ZMYM1 ZMYM4 ZNF140 ZNF217 ZNF221 ZNF256 ZNF263 ZNF3 ZNF367 ZNF397 ZNF432 ZNF462 ZNF514 ZNF518B ZNF574 ZNF586 ZNF594 ZNF618 ZNF624 ZNF710 ZNF770 ZNF780B ZNF784 ZNF81 ZNF880 ZNF891 ZNF892 ZNFX1 ZNG1E ZSCAN20 ZSWIM4
Column: Data_Sheet_3.CSV--TruncEns
Caption: 1. The data were aligned and analyzed for differential expression post-infection (FDR < 0.15) (**Supplementary Table 3**)  Human genes differentially expressed in primary AECs after infection with a variety of pathogens. RNA-seq data were accessed from the NCBI SRA and processed for differential expression (FDR < 0.15)  Click here for additional data file

Genes (503): AAK1 ABHD18 ABT1 ABTB2 ACBD5 ACTB ACTG1 ADAMTS15 ADAR ADH1C ADSL AHI1 AKAP19 AKAP8 ALDH18A1 ALK ALPL ANAPC4 ANGEL2 ANKFY1 ANKIB1 APOE APOL2 APOL6 ARGLU1 ARHGEF2 ARID4B ARID5B ARRDC3 ATG4C ATP1B1 B4GALT5 BANF1 BANP BATF2 BAZ1A BBS7 BBX BCL11A BCL11B BCL3 BCL6 BCL7B BCLAF1 BLCAP BLZF1 BMAL1 BMPR2 BNIP1 BRIX1 BRPF1 BRWD3 BUD23 BZW2 C17orf67 C18orf21 C4BPB C6orf62 CAND2 CASP10 CASZ1 CCDC12 CCDC186 CCDC7 CCDC9B CCN2 CD38 CDC25B CDCA7 CDKL5 CDKN1A CDKN1B CEP104 CETN2 CFAP210 CHCHD5 CHTOP CIC CIMAP3 CIRBP CKMT1B CLASRP COMMD7 COPS3 CPEB3 CREB1 CREBRF CSMD3 CSTB CXCL16 CYP1A1 CZIB DCAF16 DCAF8 DCP2 DESI1 DISC1 DNAH5 DNAJA1 DNAJC13 DNALI1 DOP1B DPH1 DRC11 DTD1 DTL DTX3L DUOX2 DUOXA2 DUSP23 E2F1 EDEM3 EFCAB13 EHBP1L1 EIF2AK2 EIF3D EIF4A2 ENY2 EYA3 FAAH FAM135A FAM174C FAM216B FANCC FBXL19 FBXO48 FBXW9 FHL2 FMO2 FOXK1 FRMD3 FRYL FUNDC2 FYB2 GABPB1 GALNT11 GALNT3 GALNT5 GBE1 GBP4 GBP5 GLT8D1 GMNN GNL3 GPD2 GPR180 GPT2 GTF2A2 GTPBP2 GTPBP8 HAUS5 HDAC4 HDHD5 HELB HELZ2 HERC6 HIPK2 HIVEP1 HIVEP2 HK2 HMGA1 HMGB3 HMGN1 HNRNPD HNRNPDL HPS5 HYAL2 IFI16 IFI44L IFI6 IFIH1 IK IL1RN IL5RA ILKAP IMPDH2 ING2 INTS13 INTS6 INVS IRF1 ITPR2 IVNS1ABP JADE2 JAK1 JAK2 KAT8 KCND3 KCNQ1 KDM2A KHDC4 KIAA1958 KIF16B KIF9 KIFBP KLC4 KLF2 KLHDC10 KLHDC2 KLHL28 KMT2D KRT17 KRT6A L3MBTL3 LAMP3 LANCL2 LARGE1 LGALS9 LIG4 LNPEP LRIF1 LRP10 LRRC8A LSM1 LTN1 LTO1 LTV1 LYRM4 LYSMD3 MAGOH MAP1A MAP2K5 MAP3K19 MAST4 MBD5 MCM7 MDM2 METTL4 MFNG MGA MGAT4A MIDEAS MINDY1 MKRN2 MMS19 MORC2 MORF4L1 MOSPD2 MRPL46 MRPL57 MUC5AC MUTYH MX1 MX2 MXD1 MYCBP2 MYD88 NABP1 NANP NAT14 NCBP2AS2 NCEH1 NCOA7 NDUFA1 NEB NELFE NET1 NFKBIA NFKBIZ NHLRC2 NOA1 NOP58 NR1D1 NSD1 NSMCE1 NUDT9 NUPR1 NXT1 OPTN OSGEP OTUD4 PARL PARP14 PAX9 PCGF5 PDE4B PDHB PELI2 PES1 PGLYRP3 PHACTR4 PHF10 PHLPP1 PI3 PIH1D1 PITHD1 PLEC PLEKHS1 PLXNA2 PML PNRC1 POLR1B POLR1C POLR3F POMGNT2 PPARA PPARGC1A PPCS PPDPF PPM1K PPP1R14C PPP1R3C PPRC1 PRDM10 PRMT2IP PROM1 PRPS1 PSMG1 PSTK PTPRG PTRH2 PURA PXK PYGL QKI RAB23 RAB3GAP2 RABGAP1L RAD52 RAE1 RASL11A RBBP5 RBIS RBM41 RBMS2 RBX1 RC3H2 RCL1 RGCC RGS17 RIGI RIN2 ROCK1 RPIA RPRD1B RPS6 RPUSD4 RRBP1 RSAD2 RSL24D1 RTKN RTKN2 RUBCN SAMD9 SAMD9L SAPCD2 SCARB2 SCN4B SEC24A SEC24D SELENOI SELENOW SERPINB1 SERPINE3 SETD1B SETDB2 SHOC1 SIKE1 SLBP SLC20A1 SLC25A23 SLC25A25 SLC25A26 SLC25A33 SLC28A3 SLC2A12 SLC35H1 SLC6A9 SLC8B1 SLCO5A1 SLMAP SLX4 SLX4IP SMARCB1 SMARCC1 SMG1 SMG6 SMYD2 SNAPC5 SOD2 SORCS2 SPAG9 SPATA1 SPATS2L SPOP SPRR2A SPTLC2 SPTSSB SREBF1 SRI SRPRB SRSF5 SRSF6 SRSF7 ST6GALNAC2 STAT1 STK16 STK4 STRN3 STS STX17 SUMF1 SVBP SYNJ1 SZT2 TAF1D TAF5L TBC1D10A TBC1D22B TBCC TBCCD1 TEDC2 TET2 TFB2M THAP6 THG1L THRAP3 THUMPD2 TIMM8B TMEM18 TMEM183A TMEM229B TMEM98 TNFAIP3 TNFSF10 TNRC18 TOE1 TOMM22 TPCN1 TRANK1 TRIM14 TRIP12 TRIT1 TRMO TRMT10C TRMT1L TSPYL4 TTBK2 TTC12 TTC23 TTC9C TTF2 TUBE1 TUSC1 UBAC1 UBE2G2 UBE2I UBN2 UBR2 UBXN10 UHMK1 UNG UPP2 USP28 USP33 UTP14C UXT VARS2 WARS2 WDR43 WDR44 WDR54 WDR6 WDR76 WDR77 WIPF2 XRN1 YEATS2 YIF1A YRDC YTHDF2 ZBED8 ZBTB2 ZBTB21 ZBTB33 ZC3H12A ZCWPW2 ZIK1 ZMAT2 ZMIZ1 ZMYM1 ZMYM4 ZNF140 ZNF217 ZNF263 ZNF367 ZNF462 ZNF514 ZNF574 ZNF594 ZNF618 ZNF624 ZNF710 ZNF770 ZNF780B ZNF784 ZNF81 ZNF880 ZNF891 ZNFX1 ZNG1E ZSCAN20 ZSWIM4
Column: Data_Sheet_3.CSV--Symbol

Paper: PMC6375057
